Paper: PMC10567561
Source: Rummagene, which extracts columns of genes from supplementary tables. Genes are given as human symbols even where the study used another organism, and not in the table's order.

Column: 41586_2023_6564_MOESM8_ESM.xlsx-2h-Unnamed_2
Caption: **Source data**  Source Data Fig. 2
Genes (9): DBX1 NKX2-1 LHX8 SOX6 DLX2 NR2F2 LHX6 PROX1 NR2F1
